Source: Rummagene, which extracts columns of genes from supplementary tables. Genes are given as human symbols even where the study used another organism, and not in the table's order.

Genes (9): MMP7 SMO ARNT EPAS1 HES3 HEY2 PTCH1 HEY1 PTCH2
Column: 13287_2018_Article_902.nxml--Function
Caption: at different oxygen concentration, WJ-MSCs were cultured for 7 days under conditions of 1% O**2**  The cytokine levels at different O2 tension (n = 4)TNF-αIL6IL3VEGFSCFIL7GM-CSFM-CSFG-CSFTPO

Genes (6): IL6 IL3 KITLG TPO VEGFA IL7
Column: 13287_2018_Article_902.nxml--pg_ml
Caption: at different oxygen concentration, WJ-MSCs were cultured for 7 days under conditions of 1% O**2**  The cytokine levels at different O2 tension (n = 4)TNF-αIL6IL3VEGFSCFIL7GM-CSFM-CSFG-CSFTPO

Paper: PMC5998541
